Paper: PMC3663712
Source: Rummagene, which extracts columns of genes from supplementary tables. Genes are given as human symbols even where the study used another organism, and not in the table's order.

Column: v1.xml-Table_1-Closest_gene
Genes (30): A1CF, ABCG2, ATXN2, BAZ1B, BCAS3, GCKR, HLF, HNF4G, IGF1R, INHBB, INHBC, MAF, NFAT5, NRXN2, ORC4, OVOL1, PDZK1, PRKAG2, QRICH2, RREB1, SFMBT1, SLC16A9, SLC17A1, SLC22A11, SLC2A9, STC1, TMEM171, TRIM46, UBE2Q2, VEGFA

Column: v1.xml-Table_1-GRAIL_gene
Genes (29): ABCG2, ACVR2A, ASAH2, GCKR, HLF, HNF4G, IGF1R, INHBB, INHBE, LTBP3, MAF, MLXIPL, MUSTN1, NFAT5, NRG4, PDZK1, PKLR, PRKAG2, PRPSAP1, PTPN11, RREB1, SLC16A9, SLC17A3, SLC22A11, SLC22A12, SLC2A9, STC1, TMEM171, VEGFA

Column: v1.xml-Table_3-Closest_gene
Genes (10): ABCG2, GCKR, HLF, IGF1R, NFAT5, NRXN2, RREB1, SLC22A11, SLC2A9, UBE2Q2
